Gene lists read by software from the paper's tables and supplementary files (Rummagene). Names were converted to human gene symbols, whatever the organism studied; row order is not kept.

Genes (19): CYP3A4 TBXAS1 CYP2E1 PLA2G4A CYP2U1 ALOX15 PTGS2 PTGS1 ACSL1 ALOX5 CYP1A1 ACSL4 CYP4F2 CYP4F3 SCP2 ACSL5 ACSL3 CYP2C8 TOP2A
Column: RPS-20-889.nxml-Table_1-Gene_ID

Paper: PMC12671529
